Paper: PMC8718617
Gene lists read by software from the paper's tables and supplementary files (Rummagene). Names were converted to human gene symbols, whatever the organism studied; row order is not kept.

Column: DataSheet1.docx-4-Target
Caption: Click here for additional data file
Genes (12): IL10 IL13 IL15 IL17A IL2 IL22 IL4 IL5 IL6 IL6R IL7 IL9
